Paper: PMC9816166
Gene lists read by software from the paper's tables and supplementary files (Rummagene). Names were converted to human gene symbols, whatever the organism studied; row order is not kept.

Column: 41467_2022_35727_MOESM5_ESM.xlsx-Sheet1-Gene
Caption: simultaneous mutation event during embryogenesis or aberrant clonal expansion13,14 (Fig. 1B, Fig. S1, Data **S3**)  Supplementary Data 3
Genes (34): ALK, APC, ARAP3, ASPM, BCOR, CASP1, CDC27, CPN1, CTNNB1, EPHB2, ERCC2, FAT3, FGFR1, FN1, FOXP1, HLA-A, INPPL1, KDM6A, KMT2A, LRP1B, MAGI2, MET, MGA, NEDD4L, NF1, PABPC1, PIK3CA, PMS1, PTPRT, RB1, SMAD4, TGFBR2, TRRAP, XPO1

Column: 41467_2022_35727_MOESM3_ESM.xlsx-Sheet1-APC
Caption: 0–28, median age: 7.5 with confirmed pathogenic germline TP53 mutations (Fig. 1A, B; Data **S1**)  Supplementary Data 1
Genes (6): FN1, INPPL1, MAGI2, PIK3CA, SMAD4, TP53
